Paper: PMC8758144 (part 2 of 2)
Source: Rummagene, which extracts columns of genes from supplementary tables. Genes are given as human symbols even where the study used another organism, and not in the table's order.

Column: elife-74272-supp3.xlsx-NPB_REP2-GeneName
Genes (1001): MAP3K11, PSD4, GNAS, GSK3B, AKIRIN2, AURKA, SRP54, SNRPB, RACK1, KCTD13, SCD, TSPAN7, SFXN3, STING1, USP13, SERP1, UAP1, SELENOH, RALGDS, SRSF7, RAN, CDK13, NBPF1, NPM3, ANP32B, PCBP2, IGF2BP1, PRPF38B, PQBP1, MLF2, UBE2A, C8orf33, NHERF1, H3C12, PSIP1, NUP50, EEF1D, CCNI, SLC16A1, SRD5A1, NUDCD3, KBTBD2, NR2C2AP, E2F2, HNRNPC, RPL5, CHST2, ADAR, MDC1, ZNF428, KDELR1, CASK, HS2ST1, TXNRD1, CREBBP, EMC4, SND1, ENO1, CRLS1, UBE2D2, SRSF2, KANSL1, SAP18, CUTA, TRIB2, UBE2I, THRAP3, LARP1, SNRPE, KNL1, MAPK14, CALM2, PSME3, RSRC1, NUP153, RBM39, GMNN, RPS14, RHOF, PIM3, VCP, SPEN, RBM15B, SUPT7L, TOMM20, LAMTOR5, HDAC2, TRMT112, GMPPB, RBM26, RPS27A, AXIN1, PCNA, CLIC1, NTPCR, LSM10, HNRNPD, FBXO9, NOAZFP, DNAJC10, TRAPPC5, UBE2D3, YWHAG, TXN, QNG1, RAB10, PTGES3, LIMD2, KHDRBS1, DOHH, TXNL4A, ARMC7, EIF4A3, H2AC11, FRG1, ZNF800, RBM4, GLT8D1, WNK1, MT2A, PRAME, SOS2, STK11, ATP5MC2, PTOV1, EOLA2, GOLM2, PCBP1, PPP1CA, RPLP1, UBE2M, TMSB10, ACTR3, RCOR1, RBBP6, YME1L1, GDE1, FOXJ2, RPL36, PAIP1, FEM1B, CPTP, MID1IP1, REEP4, ABRACL, SLC7A5, NSD3, SRSF1, TOP2B, CSK, SNRPF, KNSTRN, SSB, ELOC, KLC1, YARS1, RHBDD3, INTS15, POLR2H, MKI67, EIF1AD, DTNBP1, MAZ, H4C9, ULK1, HSPA4, TMEM184C, SOX4, TAF7, GABARAPL1, SPRTN, YWHAB, CDC42SE1, GTF2A2, RPS7, ARHGAP11A, CCNB1, PTBP1, SLC25A40, MAP2K3, UBE2J2, FBXO7, SLC25A38, STIP1, TIMM13, BAG1, H3C15, DDAH2, GNL1, CBX4, RPS5, CXXC1, NUCB2, CDV3, ZFAND4, SRCAP, MRPL52, STARD7, EIF3M, PKP4, CSKMT, GMCL1, CNOT2, H2BC11, LAPTM4A, VAPA, CNOT8, ATG4D, ZNF263, HNRNPH1, TMBIM6, PTMS, SPCS1, MEPCE, H4C12, PTPA, ZFAND5, H4C1, BRD2, ZDHHC24, PRKRIP1, MAT2A, RPL34, CENPA, BCR, CAPNS1, VIM, PGK1, LDB1, HCFC1, COX7A2, KATNA1, PFN1, MAD2L1, PRKACA, PSMD3, ESD, PHF14, SRRT, PFDN6, MYC, RNF10, MACF1, HSPE1, HEBP2, TARDBP, RAB21, RASGRP2, FLI1, ANKRD10, H4C6, SUMO2, H2AC13, HRAS, H4C11, WDR1, RNF187, ARPC5, TUBA1B, MED13, SNRPD2, SMAD4, ACAP3, ATF7IP2, NME2, TSPYL1, SRSF5, IFT27, SNRPB2, TPX2, WAC, RMND5A, RABL6, TUBB, RPLP2, MAPK1, CAND1, PPP1R14B, STK25, PSMA5, RHEB, GPAT4, CENPB, H2BC13, HDGF, ANKRD11, TRA2B, PRKCSH, PRDX5, UBQLN1, PTMA, U2AF2, RAB14, SEC61B, NOCT, IST1, RPL35A, NF2, G3BP1, LAGE3, LARP1B, TSPAN33, HNRNPU, RER1, FAM168A, BTF3, TMSB4X, FBXW7, MBD3, ACTB, PRC1, ENY2, GINS3, ZNF549, CDKN1B, TSNAX, CFAP298, KLHDC3, MCM4, HFM1, WEE1, HNRNPAB, DPP8, TYMS, FDFT1, PDE6D, PAFAH1B3, RPS27L, UNC50, H1-3, YWHAH, CORO1A, STK17B, H4C15, RAB5C, RPL41, UBE2R2, SINHCAF, ANXA6, RCC1, H2BC21, PPP1R9B, RBM14-RBM4, VPS4B, H2AC7, DCAF7, USP1, LAMP2, DAD1, CACUL1, VKORC1, HMGB1, NUF2, ELOVL4, MAPK1IP1L, DAP3, MAF1, RNF167, DERL1, SNRPD1, ATP5MJ, PCLAF, YIPF5, PSENEN, CDKN2C, PABPC1, RAP2A, FLCN, EIF5A, RBCK1, ETNK1, UHRF2, DYRK1A, MCM7, SPTBN1, CCDC93, FAM217B, STMN1, ITGAE, POLR2A, CCT4, STK24, H2AC12, PSMA4, SLC25A36, PRKCH, ARGLU1, AZIN1, HSPA8, ATN1, CALM1, HNRNPUL2, ZNRF1, MYO7B, SEC61G, BPNT2, ANP32A, LAMTOR4, RPS20, TNRC18, RBM3, RHOA, TCP1, CTDNEP1, THOC6, AMH, PBX2, MYL12A, COX8A, SLC27A4, SLX1A, PSMB2, POLR3H, AHSA1, H4C2, RPS25, THUMPD3, CYCS, PNP, SMARCD2, RBIS, ARPC2, MRPL3, PTP4A2, TRIM41, H2AC20, CNOT1, SNRPD3, ATG3, HSPB1, PIP5K1A, ILF3, PDE3A, ZNF134, RANGAP1, ELOVL5, RAD54L, PABPC4, C12orf57, GGCX, H1-5, RBBP7, RAB6A, CHST11, MUS81, NUTF2, PROSER1, RAB1A, GCLM, FMC1-LUC7L2, H2BC5, UTP3, ORC2, CNPY2, RTN4, RRP8, LSM2, CREBZF, IFNAR2, RNF103, LEF1, PHF23, HSP90AA1, ADAMTSL3, ZNF787, AKT2, TSSC4, ATP5MG, TLE4, RFXANK, BCL2L14, HSP90AB1, CFAP20, CD47, UQCRH, ITM2A, ATF4, EXO1, SYNCRIP, H2AC19, H3C2, ZNF740, DPAGT1, MOB1A, MTA2, HAUS3, ASPM, POLR2G, CMC2, PRKAB1, TUBA1C, DLG1, EP300, RRAGA, EIF5AL1, G3BP2, TAF1D, DDX39B, KPNB1, GNG5, UBN1, H2AX, CCND3, PRPF3, CD2AP, FNBP1, PSMB10, CHI3L2, EIF2S1, HMGN2, UBXN6, NKAP, H3C14, MRPL16, OAZ1, BIRC2, ATP6V0C, SP3, SPPL3, MAP4K4, MAP2K1, GAPDH, H2AC16, TRIM27, H2AC17, RAB7A, MRPS25, NDUFA8, PAF1, SRF, H4C8, NACA, ORAI1, EMC8, HEXIM1, CBX3, H2AC6, ARMCX6, LRRC59, PPP2CA, LRRC1, BRPF1, TMEM248, VASP, CTDSP2, ICMT, POLA2, GNAI2, FOXK2, MCM3AP, RPL9, TIAL1, LDHB, WDR54, CNTROB, PATZ1, CHSY1, KDM2A, AMPD2, INPP4A, RPS16, C2CD2L, ANP32E, SIVA1, HSPA9, CD3D, SSBP1, NIPBL, SET, CTXN1, PPP2CB, MTX2, VPS33B, SLC39A9, GYS1, CDIPT, HSPA5, FRMD8, ITM2B, OSER1, DDX17, SH3BGRL3, DVL1, MRPL48, ID1, C6orf62, TUBGCP4, TMPO, GSPT1, SIT1, KPNA2, PRPF8, SAP30L, PPIL1, MAP2K2, AURKAIP1, IL4I1, AMZ2, UBE2S, HNRNPA0, ZC3H13, KMT2D, RALY, PIP4K2A, PLEKHG2, EIF4G1, MRPL34, PMAIP1, LMNB1, SARAF, RPS2, NUCLEOLIN, CIC, CRKL, TSPAN5, CDK8, LDHA, RBM33, CDCA7, ZNF607, PA2G4, CTDP1, POM121C, RBM12, TRA2A, RAP2B, H2AC4, SMNDC1, UBP1, COPB2, H3-5, EMC3, SEC11A, HMGB2, MCUR1, ERH, CDCA3, ZFTRAF1, GET4, EDC4, OCIAD1, THAP11, CIRBP, EIF3A, JPT1, ATP6V1H, TESK1, H1-10, IRF2BP1, TRIM28, SLMAP, ZNF623, ZNF146, PDS5A, FBXL12, RPA3, SUDS3, PKM, KPNA4, FANCG, SSBP4, HSPH1, POLR1H, ZNF12, TOB2, ARID1A, IFITM1, H3C8, CENPW, H2AC25, RANBP1, H3-3B, MSI2, SIAH2, OXSR1, XPO1, H2AC8, SPNS1, SPC25, VAC14, ZNF174, WDR82, UBE2K, TMCO1, HPCAL1, NDUFA2, NDUFB6, FAU, PMEPA1, PPP4R3A, GPN2, RPS15A, NIP7, PNRC2, EDC3, CTCF, AFF2, ALKBH2, RAB2A, NAP1L1, REPIN1, ATP2A2, HNRNPF, JTB, ARHGAP30, YTHDF1, LAT, H2BC12L, PI4K2B, SLC25A6, PSMA7, TMED9, PRPF19, SLC35F5, SUN2, RPL10, RECQL5, CBFB, MRPL4, KRTCAP2, TBL1XR1, DBN1, DESI2, CDCA2, RPRD1B, TGOLN2, SSH2, ZNF74, SLC71A2, TMEM41B, CYRIB, STAMBPL1, FTL, PKMYT1, CACYBP, ADISSP, ASIC2, P2RY8, ISG20L2, CHTF8, FAM168B, TLE5, LAMP1, CTNNB1, ABHD17B, PREPL, TXNDC12, PCMT1, PARP16, TSN, MTHFD2, APEX1, CLTA, U2AF1, SLC7A1, HMGA1, H2BC15, ING1, RAB5IF, ARL6IP1, EXOSC3, DHX15, NXT1, ATP6V0B, HSPA1B, ARF6, TOP1, NUCKS1, DEAF1, NAA38, ATG5, MYBL2, DR1, PRRC2A, ARL5B, H4C14, H3C4, CDC25A, PRDX1, DAZAP1, RPL24, RP2, MYH9, TNFRSF8, PYCR2, YWHAE, MMADHC, FTH1, H4C3, MRFAP1, PPP3R1, HNRNPK, SLC1A5, AATF, COX16, SUB1, TPM4, MESP1, TCF7, UBE3A, LRRFIP1, ASF1A, ETS1, COX7B, CKS2, PPP6R1, HNRNPLL, AP2S1, MBOAT7, PPM1A, FYN, LTAP1, SCD5, DNAJA1, ZNF639, UBE2G1, HES4, RPS6KA2, KMT2E, CNBP, ZC3HAV1, CNOT9, DCUN1D5, HNRNPA2B1, PAFAH1B1, FBXO8, EIF1, EML3, IP6K2, FZR1, SDF2, CDK6, TUBB4B, SRSF3, USF2, FAM219A, EMB, CFL1, INSIG1, ACTL6A, XPO6, PDE7A, MED30, BRD9, TAOK2, SNRNP70, MSL2, NPM1, SAMD1, CDCA8, RPL17, NASP, PIK3R3, ZNF287, CCNYL1, PSMF1, B3GALT6, H3-3A, C11orf58, PAIP2, RAC1, AZI2, TYSND1, THYN1, COX7C, PGAM1, MTPN, CDK1, POGK, DDX5, C1QBP, H1-2, CCNA2, RPL38, CDCA5, GSTZ1, CBX1, COX4I1, VDAC1, H2AZ1, JMJD8, HAPSTR1, FBXL18, EIF5, ZNF684, POP7, PPP2R2A, SNRPA, SKA3, CDK4, PHC2, COXFA4, TMEM14A, PCNX3, H2AC14, FRA10AC1, RPS6KA3, ZBTB22, RRM1, LARP4B, ZNF304, RBM10, SLC52A2, H3C10, UBL5, GDI2, GLUL, PSAT1, RNH1, TPT1, EIF4G2, PSMA6, MIDN, ACTG1, DHX9, PSMD14, RHOBTB3, FGFR1OP2, TIMM10, OST4, DYNLL1, ATP5MC1, TNPO2, RRAS2, BEX3, ATP5F1A, POM121, TMEM185B, FOXP4, SQLE, BAG2, SOD1, MFF, PSPH, DYNLL2, LBR, H3C7, HECTD1, FLYWCH2, ACIN1, PHF12, H2AC21, ASF1B, COX6B1, SRSF9, TMEM50A, RCBTB2, CDK2AP2, CD81, DUT, ACACA, B2M, SF1, RFC5, CNOT11, NME1-NME2, ATP5MC3, AKAP19, ZNF367, CSNK1A1, MIF, XRCC5, TIA1, GRB2, YWHAZ, EIF6, FADS2, DNAJC9, RSF1, CALR, LMAN2, H4C5, MSN, SF3B3, KDM5C, MELK, BNIP2, RPL36AL, ID3, YTHDF2, TMEM33, POLR2B, FBXL3, ALDOA, RPL29, KHSRP, PPP4R2, TLE3, COMT, TMUB1, YTHDF3, KCNAB2, MCMBP, UQCC6, SFPQ, TFG, WRNIP1, GCLC, NFE2L1, SUGT1, FAM133B

Column: elife-74272-supp3.xlsx-NPD_REP1-GeneName
Genes (103): H4C15, AREL1, MBD4, ANP32A, PTGES3, LAMTOR5, H2BC11, H3C8, H3C11, SNRPF, HNRNPA0, EP300, H2AC13, SLC27A4, MRPL3, USP1, H4C12, UBE2S, HSPA8, PTPRM, PRDX1, RBM39, NHERF1, ADAMTSL3, KANSL1, H3C10, H2AC11, TAF1D, LEF1, MTHFD2, H2AC16, EIF4G1, MEPCE, H3-3B, PCMT1, ATF4, H4C2, LAT, PHB2, CD3D, SLC25A36, SOX4, UBXN6, DYRK1A, H2AC6, PRDX5, H2BC5, H3C2, H1-10, H2BC17, CFL1, SRSF3, OGT, CORO1A, HSD17B12, CLIC1, H4C14, CCNB1, RAN, CKS2, B2M, YTHDF1, FAU, HAPSTR1, U2AF2, H2AX, APEX1, PTMA, H3C14, H3C15, NF2, SLC7A5, STIP1, GAPDH, HDGF, UBL5, NUCKS1, TRIM28, PSMA6, CDC25A, H4C6, RPL38, HNRNPAB, H3C7, ACTB, TUBA1B, H2BC21, HNRNPA2B1, TUBB, VCP, H4C1, VAPA, SRSF2, EIF5A, LARP1, H1-5, H4C11, HSP90AB1, H4C8, H4C5, BCL2L14, SF1, SIGMAR1

Column: elife-74272-supp3.xlsx-NPD_REP2-GeneName
Genes (98): DYRK1A, ILF3, SNRPF, GMNN, H2AC11, TUBA1B, H3C11, CCNB1, H4C2, H4C8, H1-5, LAMTOR5, HNRNPA0, CTDNEP1, H4C15, SLC7A5, H3-3B, CFL1, TUBA1C, PFN1, CD3D, EIF4G1, CDK6, SNRPB, APEX1, ACTG1, PCMT1, RBM39, HMGA1, PRPF19, SF1, ATF4, ZNG1B, AREL1, FAU, VAT1, RPS25, SIGMAR1, H1-10, CCNA2, H4C1, MRPL3, EIF1, EIF5A, H2BC5, HSPA8, SOX4, HNRNPAB, SLC27A4, RAN, COX7C, H2AC13, NUCKS1, ICMT, CKS2, PSMA6, OGT, YTHDF1, HMGB2, VCP, MAP4K4, H1-3, LTAP1, PRDX1, HNRNPA2B1, HSP90AB1, UBE2S, H2BC11, COX8A, PSENEN, H4C6, RPL38, H2AC6, H4C14, GNAI2, MAZ, ACTB, LAT, MTHFD2, H4C5, VAPA, RPL24, H4C11, SRSF3, TUBB, H4C12, TRIM28, H2AC16, PPP6R1, H3C8, H3C14, HDAC2, JPT1, MTA2, H3C15, HSPE1, USP1, SLC25A36

Column: elife-74272-supp3.xlsx-NP1_REP1-GeneName
Genes (128): SUGT1, MRPL3, H2AC19, H1-3, GNAI2, UBXN6, H2AZ1, H3-3B, H4C8, COXFA4, EIF1, CALR, ENO1, RPL10, PGK1, SNRPF, SF1, TRA2B, ADAMTSL3, RPLP1, FRMD8, MRPS14, TRIM28, JPT1, ARL6IP1, CKS1B, UBE2S, H1-5, HNRNPAB, MORF4L1, MEPCE, H3C10, H4C14, H3C15, MAPKAP1, DNAJC8, H2AC6, COX4I1, SNRPD3, H1-10, EIF4G2, PHF14, ACTB, KPNB1, PSMA6, H4C1, H2AX, NUS1, RPS19, NCAPH2, MKI67, CFL1, LAMTOR5, H4C13, PFKP, PPA1, RPL28, MORF4L2, B2M, SORCS2, FAU, MIF, H2AC14, H4C12, HMGN2, HNRNPA0, TMSB4X, VAPA, H1-4, TUBA1B, MAT2B, UBL5, COX7C, H4C6, TUBB, COX8A, PBX2, RBM12, RPS16, NME2, CCNB1, SFPQ, H2BC11, TMSB10, BCL2L14, SH3BGRL3, MGAT2, DUT, CDK6, HMGB2, FMC1-LUC7L2, ILF3, H4C5, HNRNPA2B1, TAF1D, SRSF3, SRSF9, RBM39, USP1, HSPE1, ATP5PF, SSNA1, RPL38, FYN, DYRK1A, H2AC11, ATP5F1A, H3C14, ITM2B, ACTG1, LEF1, CBX3, EIF5A, SOX4, PFN1, HSPA8, TLE3, SKP1, TCP1, PRDX5, H4C15, NUCKS1, H2AC13, HCFC1, H2AC7, MAZ, H4C11, NDFIP1

Column: elife-74272-supp3.xlsx-NP1_REP2-GeneName
Genes (156): H3-3B, SRSF2, UBE2S, VCP, H3C15, SSNA1, PABPC1, MAP7D1, FRMD8, CKS2, LEF1, ANP32A, TLE3, GAREM1, ATP5PF, PTMA, H3C2, RBM39, PSMA5, AKAP19, CALR, RFC5, RMND5A, PRDX1, SNRPF, RPL10, H4C14, PSENEN, H3C10, UBXN6, ITM2B, ENO1, JPT1, H2AC11, SNRNP70, PGK1, HNRNPAB, NHP2, RPS19, PKM, LARP1, SF1, FARSA, RAB6A, RTN4, RTN3, H4C8, UBE2C, RPL28, FMC1-LUC7L2, MAP4K4, H2AZ1, LTAP1, PHF14, MAT2B, H2AZ2, TUBB, LAMTOR5, RPL29, CHD4, RAN, H2AX, MAZ, ZNRF1, H3C7, GRB2, USP1, MORF4L1, ILF3, HMGB2, HNRNPA2B1, HNRNPD, STIP1, H4C2, APEX1, HMGN2, CDK6, CFL1, H4C15, H4C5, NDFIP1, CBX3, SUGT1, CBFA2T3, MRPS14, SFPQ, H4C12, SNRPD3, NCAPH2, U2AF2, H2AC14, RPL38, IRAK1, WDR1, MRPL3, VAPA, HMGA1, TAF1D, SLC25A36, CTDNEP1, RAB1B, TRIM28, SLC27A4, NME1, RPS16, TUBA1B, TMSB4X, H2AC6, H1-5, H4C6, H1-10, COX8A, EIF1, MARCKSL1, FAAP20, DUT, DYRK1A, TUBA1C, ARF6, CENPW, ARL6IP1, SRSF3, B2M, H4C4, MIF, FYN, EIF4G2, HSP90AB1, FAU, HNRNPC, MORF4L2, HNRNPA0, H4C11, H2AC13, H4C13, NF2, EIF5A, HNRNPF, HSPE1, PSMA6, CLIC1, PFN1, CKLF, H2AC19, ANKRD11, MKI67, H4C1, RACK1, CRYZL1, H2AC7, ACTB, H2AC17, HSPA8, ACTG1, UBL5, CPNE1

Column: elife-74272-supp3.xlsx-NP2_REP1-GeneName
Genes (64): SLC27A4, TLE3, UBXN6, DDX17, STMN1, FADS2, MKI67, EIF3A, H2AC6, H4C8, NUCLEOLIN, SNRNP70, SPTBN1, TUBB, CERS2, UBE2S, CTDNEP1, ATXN2L, CFL1, H1-10, H4C5, RBM39, H4C14, SORCS2, ENO1, CKS2, RANBP1, FAU, HSPA8, SNRNP200, B2M, H2AC13, CLIC1, SNRPF, MRPL3, H4C12, ARL6IP1, RPL28, HSPE1, CHST11, PRDX1, HMGB2, EIF1, PKM, VAPA, ADAMTSL3, MORF4L1, NONO, TRIM28, LAMTOR5, TUBA1B, RPS16, H4C1, H4C13, HNRNPAB, H2AZ2, SSNA1, DYRK1A, MYO7B, LEF1, SRSF3, NOP58, ACTB, DDX31

Column: elife-74272-supp3.xlsx-NP2_REP2-GeneName
Genes (52): YWHAE, H2AC13, CTDNEP1, TLE3, HNRNPAB, ENO1, EIF5A, ACTB, HSP90AA1, RPL35, RPL10, SNRPF, DYRK1A, H3C15, PHF14, ANKRD30BL, PTMA, UBE2S, H1-10, CFL1, H4C6, H4C1, UBXN6, HSP90AB1, H3C7, MKI67, B2M, U2AF2, MSH5, SSNA1, ATP5F1B, H4C11, H4C14, TRIM28, TUBA1B, RPS16, HSPA8, FAU, CKS2, NONO, LAMTOR5, DDX17, PDE7A, H4C8, RPL38, SRSF3, ACTG1, VAPA, PDE3A, CDK6, TAF1D, PRDX1

Column: elife-74272-supp5.xlsx-EIF3A_C_B_TR_100_repl_1-GeneName
Caption: beta subunits of the T cell receptor (TCR), subunits TCRA and TCRB (Figure 1E, **Supplementary file 5**)  Pathway enrichment analysis.Lists for both biological replicates of the EIF3A/C/B PAR-CLIP libraries are included (genes with ≥ 100 reads), along with associated transcript names, lengths in nts of the 5’-UTR, coding region, and 3’-UTR, and reads normalized to the lengths of the transcript regions. Tabs also include the top tissue-specific pathway enrichment categories determined using the STRING Database. These list: the Gene Ontology (GO) number, GO description, observed gene count, background gene count, false discovery rate, and matching proteins in the network by Ensembl protein ID, and by gene name
Genes (1028): TNPO2, PLEC, CD28, ZNF740, H2AC25, GSPT1, CIC, DUSP5, NOL4L, SFPQ, BBLN, CSK, CCND3, UPF1, EFHD2, ELK1, PSENEN, RGCC, FLYWCH1, XRCC6, CTDNEP1, MED13, ARF3, WDR81, TMEM248, ZDHHC20, TMEM33, VHL, DDX6, ZNF445, TOP2B, SAMD4B, PLEKHM2, RRP1B, RIC8A, EDEM1, TXNL4A, DCAF12, TUSC2, NBPF1, SBF1, EIF5, TXNRD1, ZKSCAN1, RNF40, RAP2B, E2F2, HNRNPK, ARID1A, TRIM11, PRKRIP1, POLA2, GPBP1, PAFAH1B1, IRS2, HNRNPA2B1, DCAF7, KBTBD2, NCLN, TRIM41, RUNX1, EP300, HLA-C, NETO2, PIP5K1C, DOT1L, TMPO, RAC2, NR4A1, SYNCRIP, MTHFD2, REEP4, POM121C, ITK, PTGER4, EDC3, RNF167, HUWE1, PTMA, ANKRD11, NAA60, PDE7A, MTDH, PPP3R1, H4C14, SH3BGRL3, KIF26A, H3C10, ABHD17A, ABHD17B, RAB11B, B4GALT5, BMI1, PABPC1, PURB, LASP1, RALY, CDC25A, EEIG1, PLEKHG2, MBNL1, PDXK, SLC38A2, SIAH2, H4C8, FAM110A, IL17RA, RBCK1, ABL1, ORAI2, NUP153, MDM2, TBC1D10C, KIAA2013, UBE2D2, VPS37B, RBM10, MKI67, RNF166, TOB2, CHTF8, SIX5, HDAC7, KMT2B, YWHAE, BCL2L1, PPP6R1, KMT2D, CCNI, PSMD3, KDM6B, YRDC, EGR1, KLF13, CPSF7, BRD2, TMSB10, ISG20L2, GNAI2, RREB1, DAZAP1, ENSA, ARL6IP1, CAPNS1, INTS15, ARPC5L, C21orf58, CALR, NUMA1, STK40, NFE2L1, MARCKSL1, APEX1, PMAIP1, IRF2BP1, SPRY4, EIF3B, HSPA4, GTF3C4, IER5L, SPEN, DNAJA1, HNRNPC, CELF1, ACTB, BPNT2, HNRNPR, AHDC1, BRI3BP, HIVEP2, CFL1, HOMER1, PPP2R2D, TMEM102, BTG1, CSRNP2, VAPA, WAC, DCTN5, MKNK2, DNAJC5, TMEM160, CRKL, PNRC2, ERF, VPS18, ADARB1, TAOK2, ZNF623, ZNF316, YY1, ADO, SACS, UBE2J2, RAB10, FRMD8, NFKB1, HLA-E, MAP1A, TRIM69, FBXW2, AGAP2, CREBZF, CENPO, PKD1, HNRNPUL1, H3C13, RAI1, INO80E, MAP2K3, SLC25A25, CD6, UBALD2, E2F1, SOX4, ADAR, LDB1, PPTC7, PPM1G, ZMIZ1, CSNK1G2, FAM53B, MIDN, MBD1, NSD1, STK11, ZNF428, DDX17, ACTR3, SPTBN1, MFHAS1, ACTG1, UBTD2, TCF7, ANKRD13D, SETD5, H2AZ1, BIRC3, UHMK1, TMEM129, BRD4, MGAT1, PRKAB1, TAP2, ST6GAL1, HNRNPAB, DYNC2I2, PANK3, FOXK2, SUN2, ZNF324, PDIA6, CDKN2C, IFNAR2, IL21R, RHOH, TMEM50A, SLC1A5, KAT6A, ARGLU1, SMG1, TMEM203, CIAO1, TMEM259, TM9SF3, HNRNPDL, TCF19, CANX, ULK1, WDR33, H3C8, BCL2, MTPN, RARA, EGLN2, HS2ST1, ZSWIM4, SIGMAR1, SRCAP, ARF1, POLR2A, LRRC59, SLC39A7, POGK, GMPPB, TTYH3, BCL9L, ZNF787, UBE2S, SPRED1, G3BP2, ACIN1, IRAK1, TADA2B, MYB, CDK1, KMT2E, CTXN1, PPP4R2, LRFN4, EIF5AL1, RRP7A, TNFRSF1A, HSP90AA1, SAPCD2, CHD4, ZNF746, FAM168B, TMC6, FBRS, ARHGAP11A, ARAP1, ALDOA, BRF1, MPRIP, ZC3H11A, SRSF1, CSRNP1, SPRING1, EIF1, DDX39B, KHNYN, XPO1, SIVA1, MRPS25, MAP1S, ZNF263, TCF3, ZFAND5, CDK4, MLLT1, HES4, GP1BB, RAC1, CDKN1B, SON, SPN, FBXO41, H1-10, ATP6V0C, DCP2, TPX2, MOB1A, NTMT1, LCK, ARHGAP30, BAP1, ARHGEF1, WTAP, CNBP, TPM4, SUPT7L, CENPB, RBM15B, VPS4A, THAP11, FAM168A, SRRM2, HMGB2, CDK2AP2, FAABTP, TRIM28, PRDX1, ANP32A, EEF2, PDIA4, WBP1L, H3-3B, MEX3D, MAP3K10, GIT1, VGLL4, GNA13, CNPY3, ZNF367, SSNA1, TLE3, HDAC2, KLC1, H2AZ2, VGF, P4HB, RPRD1B, C11orf58, RAB2A, TCF20, CLIC1, FOXO3, BAHD1, ASXL1, STIM1, VCP, SLC25A36, DMPK, NAT14, LEF1, ENO1, SERF2, ANP32E, JUNB, GAS7, ANKRD10, GNB1, H2BC21, SDF2L1, HNRNPH1, CCNG2, DR1, AKAP13, KCTD20, RNF187, RAB11FIP3, FBXL19, ODC1, CBFB, DENND4B, G3BP1, LRRFIP1, LSM2, ITM2B, C6orf62, RUMY4, THRAP3, RNF10, WDR1, TRA2B, IRF2BPL, ZBED4, CDCA8, ASF1A, HAPSTR1, KCNAB2, DMWD, SARAF, UBE3A, UBP1, GRB2, KDM3B, RAB21, OXSR1, H1-0, HMGB1, ZCCHC3, TRIM56, CBX6, FBXW7, EIF4G1, EIF4G2, BRPF1, FOXJ2, RABL6, ZNF48, TUBB, SMG9, STARD3, YTHDF3, ATP2A3, DDI2, MRPL4, MAFK, GNA12, CDC42SE1, AKT2, KANSL1, ZNF646, HNRNPA0, RAB1B, DUSP2, ADNP, PSMD14, FAM89B, GOLPH3, TADA3, NUP50, MSL1, ZC3HAV1, PPP1R15B, BTBD2, LARP4B, CHSY1, CEBPG, MID1IP1, ZNF639, MAP7D1, RAB43, ATXN7L3, TSC22D4, CBL, CBX5, ZFP36L1, KDM5A, TMEM127, SLC35E2B, CSNK1D, H3C15, TRIM8, OBSCN, SCD, TRAPPC5, KPNB1, AKNA, TRAF3, CHST2, TIMM13, NUCKS1, LAX1, ACSF3, LTAP1, H2AC11, PPAN-P2RY11, HIVEP3, RAN, ZNF12, LAMTOR1, CAPN15, PPM1A, DAPK3, PRKACA, RAB14, SLC41A1, CLTB, PSME3, DIDO1, TOR1B, STK17B, HECA, SMAD4, STOML2, FLNA, ITM2A, DNASE1, RCC2, CENPA, SATB1, SETD1B, BIRC5, FYN, ZMAT3, ZFTA, NUS1, CD69, RNF4, SBK1, MIDEAS, HPS6, FURIN, GATA3, MBD3, ARHGDIA, ING1, MAPK14, FEM1A, AP1M1, CBX2, COX7C, PPP1R14B, RHOG, ZNRF1, FBXO46, FUS, PTBP1, APOL6, LCP1, ZBTB10, KHSRP, STRAP, SMARCD2, EXTL3, AMPD2, C9orf40, PSMB2, ZFP36L2, IRF1, UBE2M, ATXN1L, SLC7A1, MAFG, ARMC10, KPNA2, PROSER1, CD2BP2, CDC34, PHLDA1, RELB, SYMPK, PCGF3, STK24, SERP1, BCL7B, HNRNPUL2, RHOF, MTCL2, MAP2K1, YWHAG, CTNNB1, TSN, RAB35, SEPHS2, CEP250, H2AC19, GNAS, SP3, GID8, CELSR3, CACYBP, RAB6A, TMED9, YTHDF2, MIF, UBE2D3, PRRC2C, INSIG1, RHOA, CTBP1, ALKBH5, LTB, PTP4A2, RHBDD3, ZBTB7A, PCNA, ITPKB, KIF21B, ZBED1, RAD23B, CDIPT, RPTOR, AXIN1, PHRF1, HNRNPF, RBM39, SURF4, ING5, ZC3H7B, FKBP8, STARD7, MCL1, SH2D2A, SPPL3, ABRACL, RAF1, PRDM8, MAPK1, ATG101, ZNF672, NXT1, RBM26, CFAP20, GSTP1, PIP4K2B, UBN1, HIC1, UBE2I, HDGF, CDCA5, IER5, SH3BP5L, PER1, ZNF764, ARHGDIB, ARF6, PRPF19, HIPK1, TRIM27, NR4A3, BCL11B, SLC52A2, BACH2, WDR26, TMEM109, SRSF6, EIF4G3, MEPCE, WNK1, DOHH, TRIB2, CMTM3, NAA50, PRKCH, METTL9, RDH10, HMGA1, CEBPB, TBC1D10B, GNA15, MTA2, TRIB3, CHMP1A, TATDN2, ASB1, YME1L1, GAPDH, EXOC7, EIF1B, MAZ, FCGBP, DEAF1, SRSF2, KDM2A, TGFBR2, TRRAP, TLE4, FASN, PAQR4, ID3, STIP1, FADS2, LIMD2, ZNF146, EMC8, TBL1XR1, TLN1, MED13L, RASSF5, CDV3, SAMD10, RNF26, PABPN1, SSBP4, GRWD1, TSPAN5, WDR82, PANX1, SKI, PHF13, MSN, AKIRIN2, PRRC2B, PPP1R16B, MLEC, REL, PTEN, PUS1, TMUB1, DGKZ, LAT, ANP32B, NFYA, XPO6, RMND5A, LSM14B, USP22, TMEM185B, SRF, CLTC, ANKLE2, ZNF460, SGTA, PKM, CSNK1E, RASSF1, PPP1R18, FUT4, PATZ1, NFATC1, WEE1, KDM5C, SLC7A5, ORAI1, GSK3B, VIM, TESK1, FEM1B, M6PR, NAB2, ARHGEF18, IKZF1, NUP62, ST3GAL1, SNRPA, USP1, ZFAND3, LRP10, CDK2, IER2, PPP3CA, FBXO33, SOCS1, CHTOP, LMO4, EIF5A, OGT, ILF3, PLEKHO1, CTDSP1, RBM38, BCR, HNRNPU, PPP4C, PPP2R5E, BAZ1B, CKS2, PRRC2A, TMC8, DIAPH1, HSP90AB1, PIM3, JUND, SEMA4D, CALM3, SCAF1, C5orf24, CENPF, B3GALT6, ELF1, SETX, PIK3R1, MAPKAPK2, AGPAT5, MAP2K2, CCAR2, PPP2R5A, ZNF865, TRIB1, NF2, SETD2, GOLGA3, NELFB, GSE1, ARL4C, KLF16, TNFAIP3, ATXN2L, IP6K1, ARMCX3, MAML1, COX8A, MSL2, H2BC5, RTN4, TMSB4X, MAP4K4, CD3D, KHDRBS1, PI4KB, REPIN1, CTDP1, ETS1, TMBIM6, CDR2, E2F3, UBE2R2, LMNB1, MARK2, LRRC61, TOLLIP, PFN1, GAR1, PPP1R9B, RNF168, PDZD8, NFATC3, JOSD1, ZNF266, NR2F6, CD82, MAP2K7, U2AF2, HDAC4, RAP2A, CSNK1A1, ARHGEF2, STAT1, RER1, EPN1, KBTBD11, CREBBP, PTPN7, PANK2, P2RY11, SRSF9, PYCR2, MAF1, STMN1, ZFAND6, YTHDF1, POMGNT2, CYTH1, PYGO2, CHST11, DYNLL2, HSPA5, SF1, POLR3H, ARIH1, GNL1, H4C3, SESN2, ELK4, GCLM, FAT1, SF3B3, OTUD5, GSK3A, SPG21, ARK2N, MTF2, XIAP, TNRC18, STAT5A, TSPAN17, RAB7A, ZFP91, JTB, FNBP1, CBX1, NACC1, CTCF, B2M, H3C14, UBTF, CEP55, CORO1A, MLF2, SMC4, SOX12, ATF4, IER3, PIP4K2A, ZNF664, STAT6, TAOK1, MAX, ELOVL5, FIZ1, ICMT, CDK17, APH1A, CRY1, H3-5, FBRSL1, HCFC1, BCL7A, CCNB1, CANT1, TSPAN14, MAP3K11, ST3GAL2, NIPBL, CTDSP2, SET, CCNT1, KCNK5, FMNL1, C2CD2L, FBXO45, ARPC5, RNF44, PBX2, CYRIB, ORC6, MACF1, KPNA4, GATAD2A, HSPH1, PPP2CA, BRD3, RCCD1, DDX5, MBOAT7, SRSF3, NDFIP1, ARFGAP1, TYMS, YWHAZ, PPP1CC, BBC3, ATP6V0B, HIPK2, UNKL, REXO1, TUBA1B, PMEPA1, NFKBIB, SEC16A, GAS2L1, RBM12, CSDE1, ARL5B, PPP1R10, SFT2D2, KIF5B, MEF2D, NPLOC4, PIP5K1A, CDK6, PPIF, POM121, FZR1, SACK1H, EVL, JARID2, H2AX, LMTK2, ZYX, IDI1, PCBP1, TRAF4, MLXIP, EDC4, RNF24, UBXN6, PHC2, ATG4B, ZNF207, TBL3, MYH9, H2AC13, GPBP1L1, GFOD1, SZRD1, TAF1C, MOB3A, TOP1, ANKH, GLS, CBX4, RANGAP1, UBE2C, EEF1D, UBE2K, ZDHHC5, PTPRCAP, USP42, PDXP, AZIN1, SDF4, PRKD2, SENP3

Column: elife-74272-supp5.xlsx-EIF3A_C_B_TR_100_repl_2-GeneName
Genes (1034): FASN, ZC3HAV1, PPP1R9B, H2AX, GLS, AKNA, BRD2, CHST11, ZYX, CD3D, LASP1, RANGAP1, DAZAP1, ZDHHC20, DCAF7, STK17B, CIC, RABL6, KANSL1, HLA-E, FRMD8, SCAF1, DYRK1A, GSPT1, TRRAP, EVL, HNRNPA0, ZNF207, WDR81, ZCCHC3, ARF3, LAX1, GNAS, SSBP4, ACTB, SACK1H, BTG1, PTGER4, MTPN, RAC2, HNRNPD, CDK12, BCL2L1, ARF1, AHDC1, TMC8, PPP2R5E, PPP4C, H2AZ2, UBE2J2, NR4A1, ELOVL5, G3BP2, H2AC19, AGAP2, THAP11, TMED9, PSMD14, KBTBD2, KDM3B, HSP90AA1, SETD5, TESK1, SAPCD2, GID8, VPS4A, PPP1R16B, TUBA1B, ZKSCAN1, CTDNEP1, ZMIZ1, ZNF146, EEIG1, SERP1, TNFAIP3, FZR1, CHD4, ABHD17A, TBC1D10C, FAM89B, ARID1B, SMARCA5, KDM2A, PPP3R1, LMNB1, PER1, DGCR8, MTHFD2, SATB1, HNRNPUL1, SRSF9, TATDN2, RPL13, NUP153, SGTA, LRRC8A, MDM2, SET, TSC22D2, EGR1, TXNRD1, GFOD1, BCL9L, PIP4K2A, CLTB, IER3, TRAF4, LRP10, LSM14B, UBE2D3, FBXO41, H4C3, BBLN, MYB, PI4KB, TRIB3, PTPRCAP, PLEKHO1, NPLOC4, VAPA, H3-3B, MIDEAS, BIRC5, DAPK3, MRPS25, ZNF12, HIPK2, LRFN3, CEP250, HSP90AB1, ANP32A, FAM168B, GOLGA3, FBRSL1, NFATC3, FBXO33, ILF3, PPTC7, BAP1, ZNF48, PUS1, MBD1, TRIB1, CANX, YTHDF1, RANBP9, LDB1, CAPN15, ZNF740, DNAJC5, LZTS2, CNPY3, RAB14, ZFAND3, PPM1A, ZBED4, RAB35, TRIB2, PRPF19, MBOAT7, BCOR, IRF2BPL, SKI, FAM53B, UNKL, WDR33, EXOC7, DYNLL2, MOB1A, CDCA8, DDX17, JTB, SPN, FIZ1, UBXN6, ZFP91, CALM3, FBRS, RAB10, APOL2, TBC1D10B, KLC1, C5orf24, GRB2, MID1IP1, ST3GAL1, STRAP, PPIA, ZNF623, MAP3K10, METTL9, STIP1, PSENEN, CDK8, TGFBR2, ZNF672, HUWE1, RNF166, MEX3D, MLLT1, LIMD2, EP300, JUNB, PTBP1, EIF1, CAPNS1, NSD1, SPRY4, PURB, LCP1, SETX, ORAI1, LRRC61, FOXJ2, ELK4, DDX6, CELSR3, ACTG1, ABRACL, HIPK1, GPBP1L1, ARL5B, INTS15, CTBP1, BIRC3, RRAGA, TGFB1, ATG4B, CKS2, ASB1, MACF1, PCGF3, TBL1XR1, LRRC59, HNRNPK, RAF1, NAA60, IRF2BP1, KHNYN, RRP7A, RAP2B, NFATC1, LMO4, BCL7A, ARHGEF1, GNL1, MAPK14, EDC4, GSK3A, ARHGEF2, SPTBN1, PDZD8, UBE3A, TLE3, PROSER1, DGKZ, SZRD1, FMNL1, H2AC13, H3C13, NFYA, PTP4A2, TPM4, RREB1, SBF1, ABHD17B, HMGA1, RELB, RHOG, ARFGAP1, TMEM185B, TPX2, CMTM3, YWHAE, GPBP1, ORC6, TRA2B, CYRIB, PRKRIP1, KHDRBS1, IRF1, MCL1, CTNNB1, PABPC1, PDIA4, EIF1B, HCFC1, ZBTB10, CCDC88C, PTMA, USP1, H4C8, KMT2E, GTF3C4, UBTF, TRAF3, RAD23B, KIF5B, STAMBPL1, FLNA, TTYH3, DUSP2, TMC6, ITM2A, FBXO46, PAQR4, SNRPA, FAM168A, ASF1A, FUT4, H3C14, EGLN2, H4C15, POU4F1, KIAA2013, CCNI, SDF2L1, SBNO2, DUSP5, PPIF, CENPA, SLC7A1, SLC52A2, H1-10, SH2D2A, CHMP2B, KPNA4, REL, FCGBP, IRAK1, ANP32B, CFAP20, NR4A3, TUSC2, SARAF, PDXP, TOP1, PYCR2, TRIM27, RAB7A, FOXK2, CREBZF, DENND4B, C2CD2L, BCL11B, FADS2, ARF6, OGT, FAABTP, RHBDD3, ING5, DNAJA1, ID3, CSRNP1, REEP4, TOLLIP, KDM5A, YY1, BCR, TAP2, NOL4L, SRSF6, LEF1, ARAP1, FBXW7, SEPHS2, HPS6, SOX4, ENO1, GAR1, H2AC11, TMSB4X, WNK1, SETD1B, MED13L, H2BC21, HNRNPR, DMPK, SSU72, VGF, NDFIP1, DOT1L, NUMA1, UBE2K, RNF10, FUS, IRS2, CBL, NUCKS1, PPP2R5A, KCTD20, SSNA1, UBE2D2, ZDHHC5, HAPSTR1, AKIRIN2, MEPCE, EEF2, ELF1, SUPT7L, ITK, SRCAP, CCNB1, CERS2, USF1, ATG101, IER2, GNA15, C6orf62, OXSR1, TRIM28, ARMCX3, MT2A, POMGNT2, ANKRD10, NETO2, INSIG1, NF2, H3C8, FLYWCH1, BTF3, GAS7, LMTK2, ZNF428, RPS19BP1, KLF13, CSNK1A1, CDIPT, APOL6, KDM6B, ERF, REST, UBTD2, SPRING1, SP3, NIPBL, DHX15, ST6GAL1, ZC3H7B, ZFTA, MLEC, CNBP, CBFB, UPF1, TMEM127, HMGB1, AKT1, MKNK2, TLE4, TMBIM6, RAB2A, KBTBD11, MAP1S, PPP1R15B, ZFAND6, HECA, IL21R, YRDC, MBNL1, SLC1A5, PIP5K1C, C11orf58, IFNAR2, HNRNPAB, BRD3, PYGO2, SAMD10, CD69, HIC1, PIM3, ARIH1, PIP4K2B, GMPPB, SH3BGRL3, SYNCRIP, EIF4G1, SMG9, ACTR3, THRAP3, SCD, ZC3H11A, NBPF1, SEMA7A, ADO, TOB2, PPAN-P2RY11, PRKD2, TRIM69, TADA3, STARD7, SRSF3, CHST2, PIP5K1A, SMG1, TAL1, TAOK1, NUP50, MAFK, ANKLE2, IER5, SACS, RBM39, SDF4, LAT, PLEC, MTF2, PRDX5, PKD1, ARGLU1, TUBB, CENPB, RBM26, VPS18, ARHGAP30, PPM1G, SLC7A5, PPP3CA, ZNF266, YWHAZ, POLR2A, USP42, PHC2, RAN, KIF26A, VCP, ICMT, CSNK1E, PTPN7, CSNK1G2, NAB2, WAC, ZBTB7A, PRRC2B, PATZ1, SLA, MAP2K7, TSN, TRIM11, TNFRSF1A, DCP2, SON, CSNK1D, ATXN7L3, PFN1, NELFB, SIGMAR1, SLCO4A1, DMWD, PRRC2A, RNF24, ARL4C, ZFAND5, ALKBH5, ZMAT3, MRPL52, PLEKHG2, MAZ, PTEN, RPTOR, TAOK2, ODC1, SRSF1, MARK2, NAA50, FEM1B, EIF5AL1, CRY1, RNF168, CCNG2, NXT1, SLC38A2, XPO6, VIM, GAPDH, HMGN2, HSPA4, ASXL1, REPIN1, FAT1, YTHDF2, ARK2N, XIAP, RBM10, UBE2R2, MSL2, RARA, GNA12, PLEKHM2, SOX12, CTCF, TMEM203, PRRC2C, ENSA, KHSRP, DNASE1, RTN4, RASSF5, DEAF1, EXTL3, AZIN1, WDR1, SIVA1, ZNF746, SLC35E2B, ZNF263, COX7C, CREBBP, TSPAN17, AP1M1, VAPB, P4HB, TMPO, ALDOA, ZNF639, TNRC18, CTDSP1, UHMK1, TMEM160, NFKBIB, CSK, NFKB1, CEBPB, CPSF7, POLA2, MARCKSL1, H3C15, RAB11FIP3, RNF44, SF3B3, TNRC6B, TSPAN5, CHPF2, DR1, GSK3B, ORAI2, PTMS, SERF2, CHSY1, AKT2, SNRPD1, ZFP36L1, B2M, OTUD5, SLC25A25, INPP5E, PTPN6, ACIN1, CDK2, EIF5, CDK6, SFPQ, TRIM41, AMPD2, YME1L1, CCNT1, ADNP, HES4, RASSF1, H1-0, BPNT2, RNF187, ANP32E, RNF26, FYN, CNOT11, DYNC2I2, HNRNPDL, MFHAS1, TYMS, BBC3, CTDP1, ZNF367, RRP1B, MIMS1, NFE2L1, CDKN1B, AXIN1, CCND3, VKORC1, ATL3, GNB1, VPS37B, ARPC5L, PPP2R2D, BAZ1B, MKI67, RNF40, PCBP1, CENPO, NCOR2, SLC39A7, WBP1L, ARPC5, ATP2A2, ARL6IP1, ARID1A, ZNF316, FURIN, CTXN1, EPN1, FBXL19, COX8A, MEF2D, CDCA5, FEM1A, STK24, APEX1, PSMB2, ZFP36L2, PPP6R1, SRRM2, KAT6A, TGOLN2, HDAC2, DIDO1, HDAC4, LTAP1, PLEKHG4, STK11, ERH, GNA13, STT3B, RAI1, ITM2B, MAPKAPK2, PRKACA, PRKCH, LCK, TCF3, RAB11B, SENP3, RMND5A, CFL1, ZNF787, MAP2K1, SEMA4D, CSRNP2, PPP1R18, KIF21B, TCF7, KCNAB2, LRRFIP1, E2F1, ZNF865, DOHH, POM121, PPP2CA, TMUB1, DIAPH1, MAML1, BCL2, BAHD1, MCUR1, STARD3, PDXK, CDC25A, PABPN1, CTDSP2, MAP3K11, RAB43, MPRIP, WDR26, SLX4, ULK1, RBM15B, RBCK1, MANF, KMT2D, INO80E, HNRNPU, STK40, HNRNPH1, SPG21, M6PR, ATP6V0B, USP22, STMN1, CDKN2C, YTHDF3, IKZF1, TSC22D4, CBX2, TRIM8, EIF5A, NUS1, RPRD1B, RHOA, CDV3, EFHD2, KPNA2, EDC3, RAB1B, BRPF1, GCLM, KLF16, RBM12, NUCLEOLIN, RGCC, HNRNPA2B1, KCNK5, G3BP1, MAFG, CCAR2, CLIC1, BRD4, LARP4B, ATP2A3, NCLN, SF1, ZNF324, POLR3H, PKM, HNRNPUL2, MTDH, UBE2H, CRKL, MTA2, SPEN, COMT, ADAR, UBE2S, BRF1, GIT1, SIAH2, GP1BB, HDGF, CDK2AP2, FBXW2, CD28, KPNB1, ETS1, DDA1, YWHAG, KIF3B, ZNF764, PAFAH1B1, STIM1, EIF4G3, PRDX1, ZNF460, H3C10, PHLDA1, CHTOP, MAF1, PSMD3, H3-5, HIVEP3, RUNX1, VGLL4, TMEM259, NUP62, MIF, STAT6, TMEM248, ABL1, HDAC7, ING1, RHOH, SRSF2, EIF4G2, GATAD2A, RER1, TMEM109, POGK, MOB3A, CDK4, ARHGAP11A, ITPKB, MAX, PNMA1, PBX2, CELF1, ATXN2L, EEF1D, SPPL3, SAMD4B, BCL7B, REXO1, MLF2, TAF1C, CHTF8, BMI1, IP6K1, MGAT1, RAP2A, ATF4, SURF4, P2RY11, TCF20, ZNRF2, MBD3, WTAP, ROCK1, MAT2B, CDK13, AURKAIP1, RNF167, HMGB2, ANKH, SH3BP5L, BACH2, C9orf40, ATXN1L, SMARCD2, GAS2L1, MAPK1, E2F2, CD82, MED13, AMMECR1L, UBE2I, CBX5, RBM38, TMSB10, SETD2, CD2BP2, PHF13, ISG20L2, KDM5C, MAP2K3, PDE7A, EMC8, PANX1, HLA-C, ATG13, WDR6, MSL1, HNRNPF, DDX5, FOXO3, PPP1R14B, CANT1, RIC8A, PPP4R2, GATA3, H2AZ1, MAP1A, XPO1, PPP1CC, JUND, ANKRD11, GNAI2, RAB21, SRF, TXNL4A, ZNRF1, FNBP1, CENPF, HS2ST1, TADA2B, TMEM33, CSDE1, MAP4K4, GSE1, IER5L, UBALD2, SLC41A1, CIAO1, ADARB1, TIMM13, RCC2, WDR82, CBX4, NACC1, CDR2, HIVEP2, MAP2K2, SBK1, LRFN4, PHRF1, DCAF12, MTCL2, BPTF, ARMC7, FBXO45, FKBP8, TOP2B, MAP7D1, MIDN, SEC16A, TNPO2, MLXIP, ZNF646, TMEM102, ATP6V0C, CALR, RDH10, GCC1, APH1A, PPP1R10, TMEM129, DDX39B, PANK3, TRIM56, MSN, LTB, PURA, MYH9, NAT14, CBX6, UBP1, LAMTOR1, TLN1, HNRNPC, SESN2, ARHGDIA, ST3GAL2, BRI3BP, CD6, B3GALT6, ZBED1, TCF19, CYTH1, UBE2M, RALY, BTBD2, PMEPA1, PDIA6, LSM2, SMAD4, POM121C, CORO1A, U2AF2, ZNF445, PNRC2, RNF4, FAM110A, EDEM1, HSPA5, CEBPG, JARID2, RHOF, UBN1, HEXIM1
